Gene lists read by software from the paper's tables and supplementary files (Rummagene). Names were converted to human gene symbols, whatever the organism studied; row order is not kept.

Genes (5): AMBRA1, BECN1, PIK3C3, PIK3R4, SH3GLB1
Column: KAUP_16_1713643.nxml--Unnamed_8
Caption: were designed for unique gene sense or antisense sequences and validated by real-time PCR (**Table 7**)  List of the oyster housekeeping and autophagy genes targeted by real-time PCRMAP1LC3ABECN1MTORSQSTM1ATG9ATG12EEF1A1/EF1-α

Genes (5): ATG12, BECN1, MAP1LC3A, MTOR, SQSTM1
Column: KAUP_16_1713643.nxml--Abbreviation

Paper: PMC7595595
